Source: Rummagene, which extracts columns of genes from supplementary tables. Genes are given as human symbols even where the study used another organism, and not in the table's order.

Genes (38): ERN1, CHRM3, CYP51A1, ADRA2A, ESRRB, CHRM2, NR3C1, JAK3, TYR, ALOX12, HTR2C, SLC6A4, LTB4R, CYP11B1, ACHE, JAK2, ADRA2C, ESR1, ADRA2B, GPER1, SHBG, ADORA3, SLC6A2, POLA1, CA14, JAK1, ESR2, FYN, TACR2, AR, ADRB3, TYK2, ESRRA, SLC6A3, CA2, PTGS2, CHRM1, CYP19A1
Column: ZJOM_A_2760131_SM6204.xlsx-Supplementary_Table_11-Unnamed_1; ZJOM_A_2760131_SM6205.xlsx-Supplementary_Table_11-Common_name

Genes (15): LPAR2, FABP3, ENPP2, GPR55, P2RY10, LPAR5, LPAR4, PLCG2, AKT1, LPAR3, LPAR1, LPAR6, GPR174, PTAFR, GPR34
Column: ZJOM_A_2760131_SM6204.xlsx-Supplementary_Table_12-Unnamed_1; ZJOM_A_2760131_SM6205.xlsx-Supplementary_Table_12-Common_name

Genes (58): LPAR2, CHRM1, JAK1, ESRRA, GPER1, GABBR1, FABP3, ADORA3, ADRA2C, ESRRB, ADRA2B, TYK2, LPAR1, SLC6A3, AKT1, ENPP2, CYP51A1, GABRG2, ALOX12, SLC6A4, HTR2C, LPAR6, FYN, ESR2, CA14, LTB4R, LPAR3, P2RY10, JAK2, CA2, CYP11B1, CYP19A1, TACR2, ESR1, ERN1, PTGS2, ACHE, SLC6A2, ADRA2A, SHBG, CHRM2, AR, LPAR5, JAK3, POLA1, GABRB2, NR3C1, GPR174, CHRM3, PLCG2, ADRB3, GPR55, PTAFR, GPR34, GABRA1, LPAR4, TYR, GABBR2
Column: ZJOM_A_2760131_SM6205.xlsx-Supplementary_Table_13-gene_symbol

Paper: PMC13779959
